Paper: PMC7869500
Gene lists read by software from the paper's tables and supplementary files (Rummagene). Names were converted to human gene symbols, whatever the organism studied; row order is not kept.

Column: 12935_2021_1782_MOESM4_ESM.docx-0-Table_4_The_univariate_Cox_HR_regression_result_of_selected_genes
Caption: univariate Cox regression model, we identified 26 genes significantly associated with OS (Additional file **4**)  Additional file 4: Table S4: The univariate Cox HR regression result of selected genes
Genes (20): PDE1B, HDC, MS4A2, HOXC9, EBF3, FCER2, TNIP3, ROBO3, PCOLCE2, CADM3, ZNF114, HOXC8, POMC, FAM110D, KRT16, FABP4, HAS1, FCRL2, CCL22, DPYSL4
